Paper: PMC6471881
Gene lists read by software from the paper's tables and supplementary files (Rummagene). Names were converted to human gene symbols, whatever the organism studied; row order is not kept.

Column: 12967_2019_1882_MOESM1_ESM.docx-0-Name
Caption: expression. The primer sequences used in the current study are shown in Additional file **1**  Additional file 1: Figure S1. P53 mutation in Glioma patients. Figure S2. Mutation site information of p53 in Glioma patients. Table S1. Primers used for quantitative real-time polymerase chain reaction. Table S2. Differentially expressed genes between normal brain and glioma samples. Table S3. Gene ontology enrichment analysis of upregulated and downregulated genes. Table S4. KEGG pathway enrichment analysis of upregulated and downregulated genes. Table S5. Cross-talk genes involved in different pathways. Table S6. Hub genes in the PPI network with degree more than 100. Table S7. Differentially expressed miRNAs between normal brain and glioma samples
Genes (5): AURKA, CCNA2, CCNB2, GAPDH, PLK1
